Gene lists read by software from the paper's tables and supplementary files (Rummagene). Names were converted to human gene symbols, whatever the organism studied; row order is not kept.

Genes (9): ALK BRAF EGFR KRAS PIK3CA RB1 SMAD4 STK11 TP53
Column: v1.xml-Table_1-Gene_name

Paper: PMC9937545
